Source: Rummagene, which extracts columns of genes from supplementary tables. Genes are given as human symbols even where the study used another organism, and not in the table's order.

Genes (10): ELOVL4 C5 C6 ABCA4 C4A RP2 C3 C2 C7 RP1
Column: tvst-10-1-9.nxml--Unnamed_0
Caption: We tested eight control subjects, three patients with RP and 2 patients with STGD (**Table**)  Participant Descriptions, Snellen Acuity, and Minimal Perceived Difference Between Stationary ShapesSubjectsC1C2C3C4C5C6C7C8RP1RP2RP3STGD1STGD2

Paper: PMC7794260
